Gene lists read by software from the paper's tables and supplementary files (Rummagene). Names were converted to human gene symbols, whatever the organism studied; row order is not kept.

Genes (7): ADCY4, BAX, CASP3, CASP9, FN1, GAPDH, VIM
Column: main.nxml--Gene

Paper: PMC11001775
